Paper: PMC3753067
Gene lists read by software from the paper's tables and supplementary files (Rummagene). Names were converted to human gene symbols, whatever the organism studied; row order is not kept.

Column: v1.xml-Table_1-Unnamed_1
Genes (5): UQCRC1, CYB561D2, ATRAID, PRDM1, CALCOCO2
